Paper: PMC6843062
Gene lists read by software from the paper's tables and supplementary files (Rummagene). Names were converted to human gene symbols, whatever the organism studied; row order is not kept.

Column: Table_4.xlsx-LB-CNVs_VOUS-Unnamed_15
Caption: from an unaffected parent. Parental DNA samples were not available in three patients ( **Supplementary Table 4**)  Click here for additional data file
Genes (8): TSHR, SP8, CNR1, GH2, CADM1, FMR1, LEP, CDC73
